Gene lists read by software from the paper's tables and supplementary files (Rummagene). Names were converted to human gene symbols, whatever the organism studied; row order is not kept.

Genes (18): ATG7, ATG12, BECN1, ATG101, HMOX1, SQSTM1, FOXO1, ATG5, PIK3C3, MFN2, ATG16L1, DDIT4, ATG14, PINK1, WDFY3, PRKN, FOXO3, ATG4B
Column: v1.xml-Table_1-Unnamed_3

Paper: PMC10083687
